Source: Rummagene, which extracts columns of genes from supplementary tables. Genes are given as human symbols even where the study used another organism, and not in the table's order.

Genes (15): NELL2, TMEFF2, ANGPTL7, IGFBP2, CHI3L1, BAMBI, PDPN, MGP, CYTL1, RARRES1, RSPO4, FABP4, MYOC, FMOD, NEB
Column: iovs-67-2-13_s003.xlsx-SuppTable82_TM_MarkerExpression-Gene_symbol

Genes (13): LYVE1, PLAT, FLT4, CDH5, POSTN, MMRN1, PECAM1, FN1, TFF3, PROX1, CCL21, CLDN5, VWF
Column: iovs-67-2-13_s003.xlsx-SuppTable83_SC_MarkerExpression-Gene_ID; iovs-67-2-13_s003.xlsx-SuppTable83_SC_MarkerExpression-Gene_symbol

Paper: PMC12882097 (part 3 of 3)
